Source: Rummagene, which extracts columns of genes from supplementary tables. Genes are given as human symbols even where the study used another organism, and not in the table's order.

Genes (66): ACAT2, AKAP12, ARID1B, CCDC170, CLDN20, CNKSR3, DCPH1, DYNLT1, ESR1, EZR, FBXO5, FNDC1, GINM1, GTF2H5, IGF2R, IPCEF1, IYD, KATNA1, LATS1, LRP11, MAS1, MRPL18, MTHFD1L, MTRF1L, MYCT1, NOX3, NUP43, OPRM1, PCMT1, PLEKHG1, PNLDC1, PPIL4, PPP1R14C, RAET1E, RAET1G, RAET1L, RGS17, RMND1, RSPH3, SCAF8, SERAC1, SLC22A1, SLC22A2, SLC22A3, SNX9, SOD2, SUMO4, SYNE1, SYNJ2, SYTL3, TAB2, TAGAP, TCP1, TFB1M, TIAM2, TMEM181, TMEM242, TULP4, ULBP1, ULBP2, ULBP3, VIP, WTAP, ZBTB2, ZC3H12D, ZDHHC14
Column: 1476-4598-9-45-S1.XLS-Supplemental_Table_1-Unnamed_2
Caption: In agreement with our hypothesis, following UVB exposure, cells overexpressing FOXM**1**  Additional file 1List of genes located within the LOH region of 6q25.1-6q25.3  Click here for file

Paper: PMC2907729
